Paper: PMC9886283 (part 83 of 238)
Gene lists read by software from the paper's tables and supplementary files (Rummagene). Names were converted to human gene symbols, whatever the organism studied; row order is not kept.

Column: Table1.XLSX-target_module_dn_symbol-Unnamed_29
Caption: Click here for additional data file
Genes (2227): AAAS AADAC AAR2 AARS1 ABAT ABCA2 ABCC1 ABCC10 ABCD2 ABCE1 ABCF1 ABCF3 ABHD18 ABHD4 ABI1 ACAD8 ACADS ACADVL ACAN ACAT1 ACBD3 ACD ACIN1 ACLY ACO1 ACOT13 ACOT8 ACOT9 ACOX1 ACP6 ACSF2 ACSM5 ACSS3 ACTB ACTG2 ACTMAP ACTN4 ACTR1A ACTR2 ACTR5 ACVR1 ACVRL1 ACYP1 ADAM10 ADAM23 ADAMDEC1 ADAMTS6 ADAMTSL4 ADAP2 ADARB2 ADCY1 ADCY8 ADD3 ADGRF5 ADGRG2 ADGRL4 ADI1 ADIPOR2 ADM ADO ADTRP AFDN AFG3L2 AGA AGBL5 AGGF1 AGO1 AGPAT4 AGRN AHDC1 AHNAK AHNAK2 AIRIM AK1 AK5 AKAP12 AKAP7 AKR1B1 AKR7A2 AKR7A3 AKT1 AKT3 ALAS1 ALCAM ALDH18A1 ALDH3B1 ALDH7A1 ALDOA ALDOB ALG3 ALG5 ALOX5AP ALOXE3 AMD1 AMPD1 ANAPC1 ANAPC10 ANGPTL2 ANKRD11 ANKRD46 ANKRD49 ANKRD6 ANP32B ANXA2 ANXA5 ANXA7 AP1B1 AP4S1 AP5Z1 APBB3 APC APEH APEX1 APOL2 APOL3 APP APPBP2 APRT AQP3 AQP5 AQP7 ARC ARF4 ARFGAP2 ARFGAP3 ARFIP2 ARG2 ARHGAP1 ARHGAP22 ARHGAP25 ARHGAP44 ARHGAP45 ARHGAP5 ARHGEF4 ARID5B ARK2N ARL15 ARL2 ARL4A ARL6IP4 ARL6IP5 ARMCX4 ARMCX6 ARMH3 ARNT2 ARPC1B ARPC5 ARPC5L ARPP19 ARSF ASAP1 ASCC3 ASF1B ASH1L ASIC2 ASPH ASPM ASRGL1 ASTE1 ASXL1 ATF3 ATF4 ATF5 ATF6 ATG4A ATMIN ATP10D ATP1B1 ATP1B2 ATP2A3 ATP2C1 ATP5F1A ATP5F1C ATP5F1D ATP5IF1 ATP5MC1 ATP5MC2 ATP5MF ATP5PB ATP5PD ATP6V0A1 ATP6V0E1 ATP6V1B2 ATP6V1D ATP6V1H ATP7A ATP8B4 ATRAID ATRNL1 ATXN2L AUH AURKA AURKB AVPR1A AZGP1 B3GALT4 B4GALT3 B4GAT1 BACH2 BAD BAG2 BAG3 BANF1 BAZ1A BCAP29 BCAP31 BCAR3 BCKDK BCL2L11 BCL2L14 BCL7A BCLAF1 BECN1 BEND5 BET1 BET1L BEX4 BGN BIRC5 BLCAP BLK BLMH BLTP3B BLVRA BMAL2 BMP2 BNC2 BNIP3 BNIP3L BOP1 BRCA1 BRD3 BRD9 BRINP1 BRMS1 BRPF1 BRWD1 BSDC1 BSPRY BTBD2 BTN3A2 BUB1 BUB1B BUD23 BUD31 BZW1 C11orf58 C14orf132 C1GALT1C1 C1QBP C1orf50 C2 C2CD3 C2CD5 C2orf68 C6orf62 CA14 CA2 CA6 CA9 CAB39 CACFD1 CACNA1A CACNA1H CACNA2D1 CACNA2D2 CACNG2 CADPS2 CALCOCO1 CALU CALY CAMK1D CAMK2N1 CAMKV CAMSAP1 CAMSAP2 CAMTA2 CAND1 CANT1 CANX CAPN11 CAPN2 CAPNS1 CAPRIN2 CAPZA1 CAPZA2 CASC3 CASK CASKIN2 CASP1 CASP3 CASP5 CASP7 CASP9 CAT CAV1 CBFB CBLN1 CBR1 CBX3 CBX5 CC2D1A CCDC121 CCDC170 CCDC57 CCDC85B CCDC86 CCDC92 CCHCR1 CCIN CCN2 CCNA2 CCNB1 CCNB1IP1 CCNB2 CCND1 CCNF CCP110 CCR4 CCRL2 CCSER2 CCT5 CCT7 CCT8 CD14 CD151 CD19 CD37 CD3E CD40 CD44 CD5 CD59 CD68 CD7 CD74 CD9 CDC123 CDC14A CDC20 CDC25A CDC25B CDC40 CDC45 CDC6 CDCA4 CDCA8 CDH13 CDH16 CDH5 CDH8 CDK1 CDK19 CDK2 CDK2AP2 CDK4 CDK7 CDKL1 CDKN2D CDKN3 CEBPB CEBPD CEBPZ CELSR2 CEMIP2 CENPF CENPI CENPM CENPQ CEP162 CEP170 CEP55 CEP57 CEP76 CERK CETN3 CFAP410 CFAP46 CFAP74 CGRRF1 CHAC1 CHAF1A CHAF1B CHD8 CHEK2 CHERP CHGB CHIC2 CHKB CHMP1A CHMP4A CHMP5 CHPT1 CHST3 CHSY1 CIAO3 CIB1 CIRBP CKAP5 CKMT2 CKS1B CKS2 CLCA4 CLDN3 CLDN7 CLDND1 CLEC10A CLEC1A CLIC4 CLINT1 CLIP3 CLSTN1 CLTCL1 CMA1 CMAS CNDP2 CNGA1 CNIH1 CNNM2 CNOT9 CNR2 CNTRL COA7 COASY COCH COG2 COG4 COG7 COL14A1 COL21A1 COL4A2 COL8A2 COL9A1 COLQ COMMD4 COPB1 COPB2 COPS7A COPZ1 COQ3 COTL1 COX10 COX6B1 CPE CPNE3 CPSF4 CREG1 CRELD2 CRHR1 CRK CRKL CRMP1 CRTAP CRYM CRYZ CSDC2 CSE1L CSF2RA CSK CSNK1A1 CSRP1 CST3 CST7 CSTF1 CTCF CTDSPL CTNND1 CTPS1 CTPS2 CTRL CTSF CTSS CUBN CUEDC2 CUX1 CUX2 CXCL1 CXCL10 CYCS CYP20A1 CYP27A1 CYP2J2 CYP51A1 DACH1 DAG1 DCAF10 DCAF11 DCLRE1A DCTD DCTN1 DCTN2 DCXR DDAH1 DDIT4 DDN DDX23 DDX25 DDX31 DDX39A DDX47 DDX50 DDX56 DECR1 DEF6 DEGS1 DEK DENND1B DENND2A DENR DFFA DGCR2 DGKA DHFR DHRS7 DHX8 DHX9 DIAPH2 DIMT1 DIP2C DIPK1A DKC1 DKK2 DKK3 DLD DLG2 DLGAP5 DLK1 DMAC2L DMD DMPK DNAAF11 DNAAF5 DNAI4 DNAJA3 DNAJB1 DNAJB9 DNAJC1 DNAJC11 DNAJC17 DNAJC22 DNAJC4 DNAL4 DNASE1 DNM1L DNMT3B DNTTIP2 DOCK1 DOCK4 DOCK6 DOK5 DPH2 DPYSL2 DPYSL3 DRAP1 DRC11 DRC4 DRC9 DSCC1 DSG2 DTX4 DUOX2 DUSP14 DYM DYNC2H1 DYNLL1 DYNLRB1 DYRK4 DYSF E2F8 E4F1 EAPP EBP ECD ECH1 ECI2 EDF1 EDN1 EEF1A1 EEF1AKMT3 EEF1B2 EEIG1 EFCAB14 EFNA1 EFNA5 EFR3B EGLN3 EHD2 EI24 EIF1B EIF2B1 EIF2S1 EIF2S2 EIF4B EIF4E EIF4EBP1 EIF5 ELAC2 ELAVL3 ELF1 ELF2 ELN ELOB ELOVL5 ELOVL6 ELP4 EMC8 EML3 ENO1 ENOPH1 ENTPD3 ENTPD4 EPAS1 EPHA2 EPHA5 EPHB1 EPM2A EPPK1 EPRS1 EPS15 EPS15L1 EPS8L2 ERBB2 ERBIN ERCC1 ERG28 ERH ERP29 ERP44 ESD ETFB EXD2 EXOSC4 EXOSC8 EXOSC9 EXT1 EXTL3 EZH2 F8 FABP6 FAH FAM107A FAM111A FAM149A FAM149B1 FAM184A FAM216A FAM222B FAM32A FAM50A FANCA FARP1 FASTKD2 FAT2 FAT4 FAU FAXDC2 FBL FBLN5 FBN1 FBXO21 FBXO7 FBXW2 FCGR2A FCGR2B FDFT1 FFAR3 FGD1 FGF7 FGFBP1 FGL2 FH FILIP1L FIS1 FKBP1A FKBP3 FKBP4 FLCN FLNA FLT1 FLT3LG FMOD FN1 FN3KRP FNDC4 FOLR3 FOSL1 FOXG1 FOXM1 FOXN1 FOXO3 FOXO4 FPGS FRMD4A FRMD4B FRMPD1 FSTL1 FTH1 FTL FUBP1 FUT1 FXYD5 FYCO1 FYN FZD1 FZD4 FZD6 G6PD GAA GABARAPL2 GABPB1 GABRA4 GAD2 GALE GALNT1 GALNT10 GALNT14 GALNT6 GANAB GAR1 GARRE1 GAS6 GATD3 GCK GCKR GCLM GCNT1 GDAP1 GDAP2 GDE1 GDF10 GDF15 GDPD3 GEMIN4 GET1 GFPT1 GFUS GGNBP2 GID4 GINS1 GINS2 GIPC1 GJA1 GJA5 GJC1 GLRX GLT8D2 GMCL1 GMEB2 GMFB GMNN GNAI1 GNAI2 GNAS GNB2 GNB5 GNG10 GNLY GNPDA1 GOLT1B GORASP2 GOSR1 GOSR2 GPAA1 GPALPP1 GPLD1 GPNMB GPR143 GPR161 GPR39 GPR63 GPRC5A GRIK4 GRIN1 GRINA GRK6 GRN GRP GRWD1 GSPT1 GSR GSS GSTK1 GSTM2 GSTM4 GSTO1 GSTP1 GTF2A2 GTF2H5 GTF2IRD1 GTF3A GTPBP1 GTPBP3 GTPBP8 GTSE1 GUSB GYS2 H2AC6 H2BC12 H2BC21 H2BC5 H3-3B HACD3 HADH HARS1 HARS2 HAT1 HAUS4 HBP1 HDAC1 HDAC2 HDAC5 HDAC9 HDDC2 HDGF HEATR1 HEBP1 HELLS HERPUD1 HEXB HGH1 HHAT HIC1 HIGD1A HIGD2A HILPDA HIP1R HIPK2 HK1 HK2 HLA-B HLA-DOA HLA-DPA1 HLA-DQB1 HMCES HMG20B HMGA2 HMGB2 HMGCS1 HMOX1 HNRNPA2B1 HNRNPAB HNRNPM HNRNPR HOXA4 HOXB3 HOXB7 HOXD3 HPRT1 HPS1 HPS4 HR HRC HSD17B10 HSD17B11 HSD17B12 HSD17B7 HSF2 HSP90AA1 HSP90B1 HSPA1A HSPA2 HSPA8 HSPB3 HSPBP1 HSPD1 HSPG2 HTN3 HYI IARS2 ICMT ID4 IDS IFFO1 IFIT2 IFITM2 IFITM3 IFNAR1 IFRD2 IFT140 IFT22 IFT56 IGF1R IGF2BP2 IGF2R IGFBP3 IGSF3 IGSF6 IK IKZF2 IKZF3 IL10RA IL12RB2 IL18RAP IL1A IL1B IL1R1 IL24 IL2RA IL6R ILF2 ILK IMP4 IMPDH2 INA ING3 INHBB INPP1 INPP5E INPPL1 INSIG1 INTS9 IPO13 IPO9 IQCE IRAK3 IRF1 IRF6 IST1 ISYNA1 ITCH ITGA10 ITGA9 ITGAE ITGB1BP1 ITGB2 ITGB5 ITIH3 ITM2A ITPA ITPR2 JADE1 JAG1 JCAD JMJD6 JOSD1 JPT1 KANK1 KAT6A KAT7 KAT8 KCNA1 KCNB1 KCND2 KCNH6 KCNJ2 KCNJ3 KCNJ6 KCNMB3 KCTD13 KCTD7 KDM4B KDM5A KERA KHNYN KHSRP KIAA0040 KIAA0586 KIF15 KIF18B KIF20A KIF22 KIFBP KIFC1 KIRREL1 KLF13 KLF4 KLF8 KLHL24 KLHL25 KLHL29 KLHL3 KLRF1 KLRG1 KPNA2 KPNA5 KRT10 KRT18 KRT37 KRT75 LAD1 LAGE3 LAIR1 LAMB1 LAMB4 LAMC1 LAMC3 LAMTOR2 LAMTOR3 LANCL1 LAP3 LARS2 LASP1 LBR LDB1 LEF1 LGALS1 LGALS4 LGALS9 LGR5 LHFPL6 LIAS LIG1 LILRA2 LIMS2 LIN37 LIPA LMBR1L LMNB1 LMNB2 LPCAT4 LPGAT1 LRIG2 LRP10 LRPAP1 LRPPRC LRRC20 LRRC59 LRRK1 LSM1 LSM14A LSM2 LSM3 LSM4 LSM5 LSM6 LSM7 LSM8 LSS LST1 LY6H LYPLA1 LYRM1 LZTFL1 M6PR MACF1 MAD2L1 MADCAM1 MAGI2 MAGOHB MAN2B1 MAN2B2 MAP2 MAP2K3 MAP2K6 MAP2K7 MAP3K11 MAP3K12 MAP3K13 MAP3K6 MAP3K7 MAPK1IP1L MAPK6 MAPK7 MAPK8IP2 MAPK9 MARF1 MAST1 MAST2 MATK MAZ MBNL1 MBOAT7 MCM10 MCM2 MCM3 MCM4 MCM5 MDH2 ME1 MEAF6 MEAK7 MED16 MED21 MED27 MED6 MED7 MEF2D MEGF6 MERTK MEST METTL13 METTL17 METTL22 MEX3C MFAP3L MFSD1 MFSD6 MGAT2 MGAT4C MICA MICAL3 MICALL1 MICB MID2 MIF MILR1 MIS18A MITF MKKS MKNK2 MKRN2 MLEC MLF1 MLLT11 MMP17 MMP2 MMRN2 MN1 MOBP MOCS2 MON1B MORC3 MPC1 MPC2 MPRIP MPST MPZL1 MRE11 MRM2 MRPL11 MRPL12 MRPL16 MRPL17 MRPL19 MRPL23 MRPL24 MRPL28 MRPL39 MRPL40 MRPL42 MRPS10 MRPS12 MRPS16 MRPS2 MRPS33 MRPS7 MRTFB MS4A2 MSH6 MSL1 MSMO1 MSRB1 MSRB2 MST1 MTAP MTCL1 MTERF3 MTFR1 MTHFD1 MTHFD2 MTIF2 MTMR2 MTRR MUL1 MYBL2 MYBPH MYCBP MYCL MYCT1 MYD88 MYF5 MYH10 MYH14 MYL9 MYO10 MYO9B MYRF MZT2A N4BP2L1 N4BP3 NAB2 NABP1 NAGK NAGPA NAIP NALF1 NAP1L1 NASP NAT10 NCAN NCAPD2 NCAPG2 NCAPH NCBP1 NCDN NCF2 NCK2 NCR3 NDRG4 NDST1 NDUFA3 NDUFA9 NDUFAF4 NDUFB1 NDUFB11 NDUFB4 NDUFS1 NDUFV1 NEK4 NELFB NELFCD NENF NET1 NEU3 NFE2 NFE2L2 NFKBIA NFKBIB NFKBIE NFYA NFYB NGDN NHP2 NIN NIPSNAP1 NIPSNAP3B NISCH NIT1 NKAIN1 NLE1 NLGN3 NLRP2 NME4 NME5 NMT1 NNT NOAZFP NOC2L NOC3L NOD2 NOL11 NOLC1 NONO NOP2 NOP56 NOSIP NOX4 NPC2 NPDC1 NPEPL1 NPLOC4 NPM1 NPR1 NPTX2 NR2F6 NR3C1 NRAS NRDC NRDE2 NRL NRP2 NSDHL NSF NSMCE4A NTAN1 NUCB1 NUCKS1 NUDCD3 NUDT3 NUP133 NUP214 NUP54 NUP62 NUP85 NUP88 NUP93 NUSAP1 NVL NXT1 NYNRIN OAT OAZ2 OLA1 OLFML3 OMD OPTN OR12D2 OR12D3 ORAI3 ORC2 ORM1 OSBPL10 OSBPL1A OSER1 OSMR OXA1L OXSM OXSR1 PADI2 PAF1 PAFAH1B1 PAFAH1B3 PAICS PAK4 PAM16 PAPOLA PAPPA PAQR3 PARD6A PARM1 PARN PARP2 PATJ PAXBP1 PBK PBX3 PBXIP1 PCBD1 PCDHA9 PCDHB3 PCF11 PCID2 PCLAF PCLO PCMT1 PCNA PCOLCE PCSK1 PCSK6 PCYT2 PDCD6IP PDE1B PDE5A PDE6B PDE7B PDGFB PDGFD PDHA1 PDHX PDK2 PDLIM2 PDLIM3 PDPN PDS5A PDSS1 PDXDC1 PDZD7 PDZD8 PEBP1 PEF1 PEG10 PEMT PERP PEX10 PEX26 PEX3 PFAS PFKFB2 PFKP PFN1 PGAM1 PGAP1 PGD PGGT1B PGM1 PGM5 PGRMC1 PHB1 PHB2 PHF20L1 PHF24 PHKB PHLPP2 PI4K2A PIAS1 PICK1 PIERCE1 PIGF PIK3C2A PIK3C2B PIK3R4 PIK3R5 PIN1 PITPNC1 PITPNM1 PKD1 PKP1 PLA2G15 PLA2G4A PLA2G4C PLA2G6 PLA2R1 PLCH1 PLCH2 PLCL1 PLEKHF1 PLEKHG3 PLEKHH3 PLEKHM1 PLGRKT PLK1 PLN PLXNA1 PMF1 PMM2 PMP22 PMPCA PNISR PNKP PNMA2 PNMT PNP PNPLA2 PNRC1 POLA2 POLD4 POLE2 POLG2 POLR2D POLR2H POLR2I POLR2K POLR2L POLR3K POM121 PON3 POP1 POP5 POR PPA2 PPARG PPFIA2 PPFIA4 PPIA PPIB PPIE PPIH PPM1D PPM1H PPP1CC PPP1R13L PPP1R8 PPP2CA PPP2R2A PPP2R2B PPP2R3C PPP2R5E PPP4C PPP4R1 PPP4R2 PPP6R2 PPT2 PPWD1 PRAF2 PRAMEF10 PRC1 PRCC PRCP PRDM2 PRDM4 PRDX1 PRDX4 PRELID3A PRELID3B PRIM1 PRKAB2 PRKACA PRKAR2A PRKCSH PRKDC PRKRA PRMT1 PRMT5 PRPF19 PRPF4 PRPS2 PRR7 PRSS12 PRSS23 PRUNE1 PRUNE2 PRX PSG2 PSIP1 PSKH1 PSMA3 PSMA4 PSMB1 PSMB7 PSMC4 PSMC5 PSMD11 PSMD13 PSMD3 PSMD4 PSMD8 PSMD9 PSME2 PSMF1 PSMG1 PSMG2 PSTPIP1 PTBP1 PTCD3 PTGER3 PTGES PTGES2 PTK2 PTK2B PTMA PTOV1 PTP4A2 PTPN12 PTPN2 PTPRF PTPRH PTPRK PTTG1 PUF60 PUM2 PWP1 PXDN PYCR1 R3HCC1L RAB11B RAB17 RAB1B RAB26 RAB28 RAB33A RAB40B RAB5C RAB6A RABAC1 RABGAP1 RABIF RACGAP1 RAD23B RAD51C RAD54L RAD54L2 RAD9A RAE1 RAI14 RALA RALB RALGPS1 RANBP1 RANBP3 RANBP6 RANGAP1 RAP2A RAPGEF3 RARRES2 RASA2 RASL10A RASL12 RBFOX2 RBM10 RBM14 RBM22 RBM47 RBMX RCAN1 RCBTB2 RCC1 RCN1 RCN2 RDH11 RDH5 REC8 RECQL RECQL4 REEP4 RER1 REV3L RFC2 RFX3 RGCC RGL1 RGP1 RGS10 RGS14 RGS9 RHBDD3 RHBDL1 RHBG RHCE RHEB RHOA RHOT1 RIMBP2 RIMS3 RIOK2 RIT1 RMDN3 RNASEH2A RNASEL RND3 RNF111 RNF125 RNF128 RNF170 RNF34 RNF38 RNF39 RNF43 RNF6 RNF8 RNGTT RNMT RNPEP RNPS1 ROM1 RP2 RPA1 RPA2 RPAP3 RPIA RPL10 RPL14 RPL15 RPL19 RPL24 RPL26 RPL26L1 RPL28 RPL31 RPL35 RPL35A RPL36 RPL36AL RPL38 RPL41 RPL6 RPLP0 RPLP1 RPN1 RPP30 RPP40 RPRD1A RPRD2 RPS12 RPS13 RPS14 RPS19 RPS2 RPS25 RPS27 RPS27A RPS29 RPS3 RPS4X RPS4Y1 RPS6 RPS6KA1 RPS6KA6 RPS6KB1 RRAD RRAS RREB1 RRM1 RRM2 RRP15 RRP1B RSBN1 RTCB RTL8A RTN3 RTRAF RUFY1 RUFY3 RUNDC3A RUNX3 RUSC1 RUSC2 RUSF1 RUVBL1 RUVBL2 RWDD1 RWDD2A RWDD2B RYK S100A10 S100A13 S100A6 S100A8 S1PR1 SAFB2 SAMD14 SAMSN1 SAP18 SASH1 SBF1 SCAMP3 SCAND1 SCARB1 SCGB1D2 SCN4A SCN8A SCP2 SDC1 SDC3 SDHA SDHB SDHC SDR39U1 SEC23A SEC23IP SEC31A SEC61A1 SEC61B SEC61G SEH1L SELENOW SEMA6A SEMA6D SENP6 SERINC1 SERINC3 SERPINB13 SERPINH1 SERTAD3 SESN1 SET SETD1A SETDB1 SF3A1 SF3A3 SFMBT1 SFRP1 SFSWAP SFXN1 SFXN3 SGCB SGCD SGF29 SGMS1 SGPL1 SH2B1 SH2D3A SH3BGRL SH3BP1 SH3GL2 SHB SHCBP1 SHLD2 SHMT1 SIAH1 SIAH2 SIGLEC8 SIM1 SIRT2 SIT1 SIVA1 SIX1 SKIC2 SKIC8 SLC12A6 SLC14A1 SLC14A2 SLC1A5 SLC22A17 SLC25A1 SLC25A13 SLC25A15 SLC25A24 SLC25A46 SLC27A6 SLC2A11 SLC2A4RG SLC2A5 SLC2A6 SLC30A1 SLC34A2 SLC35A5 SLC35B1 SLC35E3 SLC35F6 SLC35H1 SLC37A1 SLC38A10 SLC3A2 SLC4A1AP SLC5A1 SLC6A11 SLC6A2 SLC6A6 SLC6A9 SLC7A11 SLC7A6 SLC9A2 SLC9A5 SLC9A7 SLFN12 SLIRP SLK SMAD2 SMARCA4 SMARCC1 SMARCD1 SMARCD2 SMC2 SMC4 SMCO4 SMNDC1 SMPD1 SMPDL3B SMYD5 SNAP23 SNF8 SNRNP40 SNRPA SNRPD1 SNRPE SNRPF SNRPN SNW1 SNX13 SNX6 SOCS7 SOD1 SORD SOX12 SOX13 SOX3 SOX4 SP140L SPAG9 SPATA7 SPCS1 SPDL1 SPEG SPEN SPG21 SPON2 SPOP SPR SPRED2 SPTLC2 SQLE SQSTM1 SREBF1 SRM SRP54 SRPRB SRRT SRSF10 SRSF3 SRSF6 SRSF7 SSBP1 SSPN SSX2IP ST3GAL2 ST7 ST8SIA3 STAG1 STAG3 STAM STAMBP STAU2 STIM1 STK25 STK38 STK38L STMN1 STOML2 STRADA STRN4 STUB1 STX4 STXBP2 SUCLG2 SUMO1 SUOX SUPT16H SUPT20H SUPV3L1 SURF2 SUZ12 SV2A SYN1 SYNCRIP SYNPO SYPL1 SYT5 SZT2 TACC3 TAF10 TAF7 TAL1 TALDO1 TARBP2 TATDN2 TBC1D16 TBC1D17 TBC1D5 TBCA TBCE TBL1X TBL2 TBP TBR1 TBX5 TCEA1 TCEA2 TCF15 TCIM TCN1 TCN2 TCP1 TDP1 TEAD1 TECR TEFM TENT4A TERF2IP TES TEX10 TEX14 TFAP2A TFB1M TFCP2 TFDP1 TFPI TFPI2 TGFB3 TGS1 THADA THAP11 THAP12 THBS2 THBS3 THEMIS2 THOC5 THOC7 THUMPD2 TIMELESS TIMM10 TIMM13 TIMM17A TIMM17B TIMM8A TIMM8B TIMM9 TIMP1 TIPARP TIPIN TJP1 TJP3 TK1 TKT TLCD3A TLE1 TLE4 TLK2 TM2D1 TM7SF2 TM9SF2 TM9SF3 TM9SF4 TMBIM6 TMCO1 TMCO6 TMED10 TMED2 TMED3 TMEFF1 TMEM109 TMEM11 TMEM132A TMEM135 TMEM140 TMEM147 TMEM158 TMEM177 TMEM187 TMEM208 TMEM47 TMEM50A TMEM94 TMOD1 TMOD3 TMPO TMX1 TNF TNFAIP1 TNFRSF10B TNFRSF10D TNFRSF11A TNFRSF12A TNFRSF17 TNFSF10 TNFSF13 TNFSF8 TNIP1 TNK2 TNNI3K TOM1L1 TOMM22 TOMM34 TOMM70 TOP2A TOP3A TOR1A TP53 TP63 TP73 TPBG TPI1 TPK1 TPM1 TPMT TPO TPR TPST2 TRA2A TRABD TRAF6 TRAIP TRAK2 TRAP1 TRAPPC3 TRIB2 TRIM28 TRIM62 TRIP11 TRIP13 TROAP TRPM1 TRPM2 TSEN2 TSEN34 TSKU TSNAX TSNAXIP1 TSPAN13 TSPAN3 TSPAN32 TSPAN4 TSPO TTBK2 TTC17 TTC31 TTC39A TTI1 TTK TTLL1 TTYH1 TUBA4A TUBB TUBB2B TUBB3 TUBB4B TUBB6 TUFM TUG1 TUSC2 TUT4 TVP23B TWF2 TXLNA TXNL4A TXNRD1 TYK2 TYMS TZMP1 U2AF2 U2SURP UAP1 UAP1L1 UBA2 UBA52 UBAC1 UBAP2 UBE2A UBE2C UBE2E1 UBE2G1 UBE2G2 UBE2K UBE2N UBE2S UBE2V2 UBE2W UBE3B UBIAD1 UBL5 UBR2 UBR4 UBTD1 UBXN7 UCHL3 UCK2 UCP2 UFSP2 UGDH UNC119 UNC5B UPB1 UQCR10 UQCRC1 UQCRFS1 URM1 USE1 USF2 USP1 USP12 USP15 USP22 USP25 USP27X USP3 USP33 USP46 UTP25 UTP3 UTRN UVRAG VAC14 VAMP4 VAMP7 VAPB VAT1 VAV3 VCL VCP VDAC1 VEGFA VEGFB VIM VLDLR VNN2 VPS13D VPS35 VPS72 VSIG10 VWA8 VWF WAC WASHC3 WASHC4 WBP2 WDCP WDR1 WDR12 WDR37 WDR44 WDR82 WDTC1 WEE1 WFDC2 WHRN WNT5B WSB2 WSCD1 WWC3 XAF1 XCL1 XPNPEP1 XPO1 XPO6 XRCC5 YAF2 YARS2 YBX1 YBX3 YEATS4 YIPF3 YIPF6 YKT6 YLPM1 YPEL1 YPEL5 YRDC YTHDC1 YTHDF2 YWHAB ZBED8 ZBP1 ZC2HC1C ZC3H13 ZC3H4 ZC3HAV1 ZCCHC4 ZDHHC17 ZDHHC18 ZDHHC6 ZER1 ZFP36 ZFP36L1 ZFP64 ZFPM2 ZFR2 ZFX ZKSCAN8 ZMIZ2 ZMPSTE24 ZNF132 ZNF146 ZNF174 ZNF211 ZNF215 ZNF224 ZNF225 ZNF235 ZNF253 ZNF264 ZNF268 ZNF280D ZNF324 ZNF335 ZNF34 ZNF350 ZNF354A ZNF395 ZNF419 ZNF426 ZNF440 ZNF473 ZNF500 ZNF510 ZNF518A ZNF562 ZNF623 ZNF667 ZNF669 ZNF706 ZNF74 ZNF76 ZNF771 ZNF79 ZNF839 ZNHIT3 ZWILCH ZWINT

Column: Table1.XLSX-target_module_dn_symbol-Unnamed_30
Caption: Click here for additional data file
Genes (2212): A2M A4GALT AAK1 AARS1 AARSD1 ABCD2 ABCE1 ABCF3 ABHD6 ABI2 ABLIM3 ACACA ACADVL ACBD4 ACIN1 ACKR4 ACLY ACO2 ACOT7 ACOT9 ACSL3 ACTB ACTG2 ACTR1B ACTR6 ACVR1 ACVR1B ADA ADAM10 ADAM9 ADAMTS1 ADAMTS6 ADAMTSL3 ADCY8 ADD1 ADGRA2 ADGRE5 ADH5 ADI1 ADM ADM2 ADNP ADO ADRB1 ADSS2 AEBP1 AFG3L2 AGK AGPAT4 AGPAT5 AGTR1 AIMP2 AK1 AK2 AK5 AKAP10 AKAP8L AKAP9 AKR1A1 AKR1B1 AKR7A2 AKT1 ALAS1 ALDH1A2 ALDH3B1 ALDH6A1 ALDH7A1 ALDH9A1 ALPK1 AMD1 AMDHD2 AMOT AMZ2 ANAPC13 ANAPC5 ANGPTL2 ANGPTL4 ANGPTL7 ANKH ANKRD10 ANKRD27 ANKZF1 ANO2 ANP32A ANP32B ANPEP ANXA11 ANXA4 ANXA5 ANXA7 AOAH AOC2 AP4E1 AP4M1 AP5Z1 APC2 APEH APLP1 APOBEC3G APOL3 APP APPBP2 APRT APTX ARAF ARF1 ARF3 ARF4 ARFGAP2 ARFGEF1 ARFIP2 ARHGAP1 ARHGAP19 ARHGAP32 ARHGAP33 ARHGAP4 ARHGAP44 ARHGEF2 ARL3 ARL6IP4 ARMCX4 ARNT2 ARPC1A ARPP19 ARSA ARSB ARSD ARSF ASAH1 ASAP3 ASB6 ASCC2 ASCC3 ASF1B ASNS ASPN ASS1 ATAT1 ATF1 ATF6 ATF7IP2 ATIC ATN1 ATP11B ATP13A1 ATP13A3 ATP1B1 ATP5F1A ATP5F1D ATP5IF1 ATP5MC1 ATP6V0A1 ATP6V0B ATP6V1D ATPAF2 ATR ATXN10 ATXN2L AUP1 AURKA AURKB AUTS2 AXL AZGP1 AZIN1 B3GALT2 B3GALT4 B3GAT3 B3GNT3 B4GALT7 BAG2 BAG3 BAG5 BAIAP2 BANF1 BASP1 BBIP1 BBS10 BBS9 BCAR3 BCAS2 BCL2L11 BCL7B BCLAF1 BDH1 BDH2 BECN1 BET1L BGN BHMT2 BIN1 BIN3 BIRC3 BIRC5 BLCAP BLM BLMH BLTP1 BLTP2 BLVRA BMP5 BMS1 BNC1 BNIP3 BNIP3L BOP1 BPHL BRD9 BRINP1 BRWD1 BTBD3 BUB1 BUB3 BUD23 BYSL BZW1 C1GALT1C1 C1QBP C1orf116 C1orf159 C1orf216 C3orf18 C3orf52 C8orf33 CA10 CA11 CACNA1C CACNA1G CACNB4 CACTIN CALML3 CALY CAMK1D CAMLG CAMSAP1 CANT1 CAP1 CAPG CAPN11 CAPN15 CAPRIN1 CARD9 CASC3 CASD1 CASK CASP1 CASP5 CASQ2 CAST CAV1 CBFA2T2 CBFA2T3 CBFB CBLC CBR1 CBR4 CBS CBX4 CBX5 CCDC186 CCDC57 CCDC59 CCDC6 CCDC68 CCDC86 CCDC91 CCKBR CCL13 CCN1 CCN2 CCN5 CCNA2 CCNB1 CCNB2 CCNF CCNH CCNJL CCNL2 CCP110 CCT4 CCT5 CCT7 CD151 CD2AP CD320 CD34 CD36 CD3G CD40 CD44 CD53 CD6 CD68 CD79B CD9 CDADC1 CDC14A CDC20 CDC23 CDC25A CDC25B CDC42 CDC6 CDCA3 CDCA4 CDCA8 CDH11 CDIPT CDK1 CDK14 CDK16 CDK19 CDK4 CDK7 CDKL2 CDKL3 CDKN1B CDKN3 CDON CDR2L CDT1 CEACAM1 CEACAM6 CEBPB CEMIP2 CENPA CENPB CENPF CENPM CENPU CEP104 CEP131 CEP15 CEP162 CEP170 CEP63 CEP83 CEP97 CETN3 CFI CFLAR CGRRF1 CHEK2 CHERP CHGA CHGB CHIC2 CHKB CHMP3 CHMP4A CHMP7 CHP2 CHRDL1 CHST1 CHST12 CHST15 CHST2 CHST7 CIB2 CINP CIRSR CIT CKAP2 CKAP4 CLCA4 CLCN5 CLDN10 CLDN7 CLDND1 CLEC5A CLIC4 CLINT1 CLIP2 CLMN CLSTN1 CLTC CMA1 CMAS CMC2 CMPK1 CMTM6 CNDP2 CNKSR1 COA3 COASY COG4 COIL COL17A1 COL18A1 COL3A1 COL5A2 COL8A2 COLQ COMMD4 COPB2 COPS4 COPS6 COPS7A COQ8A CORO1A COTL1 COX11 COX6A1 COX6B1 COX7A2 COX8A CPA3 CPE CPNE3 CPSF1 CPTP CRABP2 CREB3 CRELD2 CREM CRHR1 CRK CROCC CRTAP CRY1 CSAD CSE1L CSF1 CSF1R CSK CSNK1A1 CSNK1E CSNK2A2 CSPG4 CSPP1 CSRP1 CTNND1 CTR9 CTSC CTSK CTSL CTSW CTTN CUEDC2 CUL1 CUL7 CUL9 CUX2 CX3CR1 CXCL10 CXCL3 CXCL8 CYB561 CYB5B CYC1 CYCS CYLD CYP11A1 CYP2C18 CYP4F11 CYP51A1 CYTH1 DAB2 DACH1 DAG1 DAZAP1 DBF4 DCAF1 DCAF4 DCHS1 DCLK2 DCTD DCTPP1 DDAH1 DDB2 DDX39A DDX46 DDX47 DDX50 DECR1 DECR2 DEFB1 DEK DENND1B DENND4C DENND5A DENND6B DEPP1 DERA DFFA DGAT1 DGKA DHFR DHODH DHX15 DHX30 DHX35 DHX57 DHX58 DHX9 DIPK1A DLD DLG3 DLGAP5 DMAC2 DMPK DNAAF2 DNAH17 DNAH6 DNAI4 DNAJA3 DNAJB1 DNAJB5 DNAL4 DNM1 DNM1L DNMT3A DNPEP DOCK10 DOHH DOK3 DPF1 DPH2 DPM1 DPP6 DPT DPYSL2 DPYSL4 DRAP1 DSC2 DSG2 DTL DUSP11 DUT DVL1 DYM DYNC1I2 DYNC2H1 DYNLT3 E4F1 EBNA1BP2 EBP ECHS1 ECI1 ECPAS ECSIT EDC4 EDF1 EDN1 EEF1A1 EEF1AKMT3 EEF1B2 EEF1E1 EEIG1 EFCAB14 EFNA3 EFNB1 EGFR EHD2 EHF EIF1 EIF2AK3 EIF2B2 EIF2B3 EIF3A EIF3B EIF4A1 EIF4EBP1 EIF4EBP2 EIF4H EIF5 ELAC2 ELAVL1 ELP1 ELP4 ELP5 EMC7 EMC8 EML3 ENDOU ENO1 ENO2 ENOPH1 ENTPD3 ENTPD7 EP300 EPAS1 EPB41L2 EPHB1 EPN3 EPPK1 EPRS1 EPS8L1 ERBB2 ERLIN2 ERMAP ERO1B ERP29 ESD ESRP1 ESRRA ETFB ETFDH ETHE1 ETNK1 EVPL EXOSC8 EXOSC9 EXT1 EZH2 F12 FABP5 FADS1 FAM110B FAM111A FAM114A2 FAM184A FAM20B FAM216A FANCG FANCI FASN FASTKD1 FBXL5 FBXL6 FBXO21 FBXO46 FBXO5 FBXO7 FBXW4 FCGR2C FDFT1 FDPS FEN1 FERMT1 FGD1 FGF14 FGF5 FIBP FILIP1L FIS1 FKBP10 FKBP14 FKBP1A FKBP3 FKBP8 FKBP9 FKTN FLCN FLOT1 FLT4 FMNL1 FN1 FNDC3A FOLR2 FOSL2 FOXG1 FOXI1 FOXJ1 FOXK2 FOXM1 FOXN1 FOXO4 FPGS FPGT FPR3 FRY FRYL FSTL1 FSTL3 FTH1 FTL FUT1 FUT3 FUT9 FXYD6 FZD2 FZD9 G3BP1 G6PC3 GAA GABARAPL2 GABBR1 GABBR2 GABPB1 GABRA1 GABRA4 GABRB1 GADD45A GAL GAL3ST4 GALE GALNT11 GALNT12 GALNT2 GAS2 GAS6 GBX2 GCAT GCH1 GDF15 GDI1 GEMIN2 GEMIN4 GFAP GFPT1 GFPT2 GFUS GGNBP2 GIPC1 GIT1 GJA1 GJC1 GLO1 GLOD4 GLRX2 GLRX3 GLRX5 GLUD2 GMFG GMPPA GMPR2 GNA13 GNAI2 GNAS GNB2 GNG4 GNLY GNPAT GNPDA1 GOLGA7 GOLGA8A GOLPH3 GPATCH3 GPBP1L1 GPI GPR143 GPR3 GPR37 GPR4 GPRASP1 GPRASP3 GPS1 GPSM2 GPX4 GRAMD1B GRB10 GRB14 GRB7 GRHL2 GRIK1 GRPEL1 GSDMD GSDME GSPT1 GSS GSTA1 GSTA4 GSTK1 GTF2B GTF2E2 GTF2H5 GTF3C3 GTF3C4 GTPBP8 GTSE1 GUCY1B1 GULP1 GUSB GZMK H2AC13 H2AC6 H2BC12 H2BC21 H2BC5 H6PD HACD3 HADH HAND2 HAPLN2 HAT1 HAUS4 HCLS1 HDAC1 HDAC2 HDAC4 HDAC6 HDC HDDC2 HEATR1 HERC3 HERPUD1 HEXA HGSNAT HIF1A HIF3A HIGD1A HIGD2A HINFP HJURP HK1 HK3 HLA-DMA HLA-DOA HMG20B HMGB2 HMGCS1 HMGN2 HMMR HNRNPA1 HNRNPA2B1 HNRNPD HNRNPF HNRNPH1 HNRNPR HNRNPU HNRNPUL1 HOXC4 HPF1 HPS1 HPS4 HPS6 HR HRAS HRH1 HRH3 HSBP1 HSD11B2 HSD17B10 HSD17B11 HSD17B12 HSD17B14 HSD17B6 HSF1 HSF4 HSP90AA1 HSPA12A HSPA8 HSPB1 HSPD1 HSPE1 HTATSF1 HTRA1 HYI IARS1 IARS2 IBTK ICE1 ICMT IDH3B IDUA IFFO1 IFITM2 IFNAR1 IFRD2 IFT27 IFT38 IGF1 IGF1R IGF2R IGSF6 IGSF9B IKBKE IKBKG IKZF3 IL15RA IL17RC IL33 IL3RA IL4R ILK ILKAP IMPDH1 INCENP INF2 ING4 INHBB INKA2 INO80B INPP1 INPP4B INSIG1 IP6K2 IPO13 IQCB1 IQCE IQCK IRAK1 IRF1 IRX4 ITCH ITGA2 ITGA6 ITGAE ITGAV ITGB1 ITGB1BP1 ITGB4 ITGB5 ITGBL1 ITIH5 ITPKC ITPR3 JADE1 JMJD4 JMJD6 JPT1 JRKL JTB JUND KANK1 KANK3 KARS1 KBTBD4 KCNAB3 KCND1 KCNH2 KCNH6 KCNJ2 KCNJ3 KCNJ4 KCNK10 KCNMB3 KCTD12 KCTD15 KCTD2 KCTD5 KCTD9 KDELR2 KDM1A KDM2A KDM6A KDM8 KEAP1 KHNYN KHSRP KIAA0040 KIF14 KIF15 KIF18A KIF20A KIF20B KIF2C KIF4A KIFBP KIFC1 KLF3 KLF9 KLHDC2 KLHL12 KLK1 KNTC1 KPNA2 KPNB1 KRCC1 KRR1 KRT10 KRT18 KRT23 KRT32 KRT75 LAMB3 LAMB4 LAP3 LARP4 LARS1 LBR LCK LDAH LDB3 LDHA LDHB LDLRAD4 LETMD1 LGALS1 LIG1 LIG4 LILRA3 LILRB4 LIMK1 LIN37 LIPA LITAF LMAN1 LMBR1L LMF2 LMNB2 LMO1 LPAR3 LPGAT1 LPIN2 LPP LPXN LRBA LRCH3 LRFN3 LRIG2 LRP10 LRP2BP LRPAP1 LRRC20 LRRC36 LRRC41 LRRC42 LRRFIP1 LRRK1 LRRTM4 LSAMP LSM2 LSM4 LSM5 LSM6 LSR LUC7L LUC7L3 LY75 LY96 LYPLA1 LYPLA2 LYRM1 LYRM2 M6PR MACF1 MACROH2A1 MAD1L1 MAD2L1 MAFF MAGED1 MAGOH MAGOHB MAN1A2 MAN1B1 MANF MAP1S MAP2 MAP2K2 MAP2K5 MAP3K11 MAP3K12 MAP3K4 MAPK7 MAPK8 MAPK9 MAPKAPK2 MAPRE3 MAPT MARCKSL1 MARK1 MAT2A MATK MBNL1 MBOAT7 MBTD1 MC4R MCAM MCC MCM2 MCM3 MCM3AP MCM4 MCM7 MCOLN1 MCPH1 MCRS1 MCTS1 MDH2 ME1 ME2 MEAK7 MED17 MED28 MELK MEST METRN METTL16 METTL17 METTL18 METTL25B METTL4 MFAP5 MFN2 MGAT2 MGST2 MGST3 MIA3 MICALL1 MICU2 MID2 MIEF1 MKNK1 MLEC MLH1 MLXIP MMP17 MMP2 MMP24 MMP27 MOCS1 MPC1 MPC2 MPG MPHOSPH9 MPST MPZL1 MRM2 MRM3 MRPL11 MRPL12 MRPL17 MRPL19 MRPL2 MRPL20 MRPL42 MRPL58 MRPS10 MRPS16 MRPS2 MRPS30 MRPS35 MRPS7 MRTO4 MS4A2 MS4A4A MSANTD2 MSH2 MSH3 MSMO1 MSN MSR1 MT2A MTA1 MTDH MTG1 MTHFD2 MTHFD2L MTMR12 MTMR2 MVD MVK MVP MXD4 MYBL2 MYC MYCBP MYCT1 MYL12A MYO15B MYO19 MYO1C MYO9B MYOM2 MYOZ1 N4BP2L1 N4BP3 NABP1 NABP2 NACC2 NAGA NAGLU NAP1L1 NBEAL2 NBN NCAPD3 NCAPG2 NCAPH NCAPH2 NCBP3 NCF4 NCOA1 NCOA2 NCOA4 NCR3 NDC1 NDUFAF4 NDUFB1 NDUFB6 NDUFB8 NDUFS4 NDUFS6 NDUFV1 NEB NEK11 NELL2 NENF NET1 NEU3 NEURL1 NFATC4 NFE2L3 NFKBIA NFU1 NFYA NFYB NGF NHP2 NIPAL2 NIPAL3 NIPSNAP1 NIPSNAP3B NISCH NIT2 NLE1 NME4 NME7 NMI NMT1 NNT NOAZFP NOL3 NOL6 NOLC1 NONO NOP16 NOP56 NPAS2 NPC2 NPDC1 NPEPL1 NPEPPS NPIPA1 NPM1 NPTN NPTX2 NQO1 NR2F2 NR2F6 NRDC NRDE2 NRF1 NRIP1 NSG1 NSMF NT5C NT5DC3 NTHL1 NUCKS1 NUCLEOLIN NUDCD3 NUDT1 NUP205 NUP37 NUP62 NUP85 NUP88 NUP93 NUSAP1 NVL NXPH3 NXPH4 NXT1 OGG1 OIP5 OLA1 OPA1 OPRL1 OR12D3 ORAI2 ORMDL2 OSBP OSBP2 OSBPL2 OSGIN2 OSMR OTUB1 OVOL1 OXA1L OXSM OXSR1 P2RX4 P2RX7 P2RY10 P4HB PA2G4 PAAF1 PABPC4 PACRG PACS1 PAF1 PAFAH1B1 PAFAH1B3 PAFAH2 PAICS PAK4 PALM PALMD PAM PAM16 PANK4 PAOX PAPSS2 PARN PARP1 PARP11 PARP16 PARP2 PAWR PBRM1 PC PCBD1 PCBP2 PCCB PCDH12 PCDH7 PCDHB11 PCLAF PCM1 PCMT1 PCNA PCP4 PCYOX1L PDE1C PDE3A PDE4B PDE4DIP PDE5A PDE6B PDGFB PDGFRB PDHB PDIA2 PDIA5 PDK2 PDLIM1 PDPR PDS5A PEA15 PEBP1 PEG10 PEMT PEX5L PFAS PFN1 PGAM1 PGD PGLYRP4 PGM1 PGRMC1 PHB1 PHF2 PHF20L1 PHGDH PHKA2 PHKB PHLDA1 PHTF1 PI4K2A PI4KA PICALM PID1 PIGB PIGG PIGH PIGL PIGP PIGT PIGV PIK3C2B PIK3IP1 PIK3R4 PILRB PIN1 PIP4K2B PIP5K1C PITPNB PITX2 PKIA PKM PLA1A PLA2G15 PLA2G4A PLA2G4C PLA2G7 PLCB4 PLCG1 PLCH1 PLEKHA5 PLEKHA6 PLEKHB2 PLEKHG6 PLEKHM1 PLEKHO1 PLEKHO2 PLIN2 PLOD3 PLPP1 PLPP3 PLPPR2 PLS1 PLSCR4 PLXNB3 PMM2 PMS1 PMVK PNISR PNP PODXL PODXL2 POF1B POLE2 POLR1D POLR1E POLR2B POLR2D POLR2I POLR2L POP1 POP4 POU2F1 POU3F2 POU3F3 PPARGC1A PPAT PPFIBP1 PPIA PPIC PPIE PPM1E PPM1H PPOX PPP1CA PPP1CC PPP1R10 PPP1R12A PPP1R14B PPP1R37 PPP1R3C PPP1R8 PPP2CA PPP2CB PPP2R2A PPP2R5E PPP3CA PPP3CC PPP4C PPP4R1 PPP4R2 PPRC1 PRAF2 PRCP PRDX1 PRDX2 PRDX3 PRDX4 PRKAB1 PRKACA PRKACB PRKAG2 PRKAR2A PRKD3 PRKG1 PRMT1 PRMT2IP PRMT5 PROCR PRODH2 PRPF19 PRPF38B PRPF4 PRR14 PRR3 PRR7 PRRC2A PRRC2B PRRC2C PRSS16 PRSS23 PRUNE1 PRUNE2 PSIP1 PSKH1 PSMA3 PSMA4 PSMA7 PSMB1 PSMB3 PSMB5 PSMB6 PSMB7 PSMB8 PSMC2 PSMD1 PSMD13 PSMD14 PSMD2 PSMD4 PSMD6 PSMD8 PSME1 PSME2 PSME3IP1 PSMG1 PSMG2 PSORS1C2 PSTPIP2 PTBP1 PTDSS2 PTGES3 PTGS1 PTK2 PTK2B PTP4A1 PTP4A3 PTPN1 PTPN11 PTPN12 PTPN2 PTPN7 PTPRF PTPRH PTPRK PTTG1 PUDP PUF60 PUS1 PUS7 PXDN PXMP4 PXN PYCR1 PYCR3 PYGL QRSL1 QSOX1 RAB11A RAB11B RAB11FIP2 RAB1B RAB27B RAB28 RAB2A RAB33A RAB33B RAB38 RAB3GAP1 RAB40B RAB40C RAD23A RAD50 RAD51AP1 RAD51B RAD9A RADX RAE1 RALGPS2 RALY RAMP2 RAN RANBP10 RANBP6 RAP1GAP RAP1GDS1 RAPGEF5 RAPSN RARRES2 RASA2 RASAL2 RASL12 RASSF4 RASSF7 RB1 RBM23 RBM28 RBM3 RBM34 RBM41 RBM8A RBPMS RCBTB2 RCC1L RCN1 RDX REC8 RECK RECQL RECQL4 RESF1 RETREG3 REV1 RFC2 RFNG RFPL2 RFX2 RFX5 RGCC RGP1 RHBDF1 RHBDL1 RHEB RHOA RHOB RHOD RHOQ RIBC2 RIC3 RIMBP2 RING1 RITA1 RMI1 RNASE1 RNASEH2A RND3 RNF114 RNF19B RNF2 RNF208 RNF220 RNF31 RNF41 RNMT RNPEP RNPEPL1 RNPS1 ROBO1 ROBO3 ROM1 RPA1 RPA3 RPIA RPL10 RPL12 RPL15 RPL19 RPL23A RPL26L1 RPL31 RPL34 RPL36 RPL41 RPLP0 RPLP2 RPN1 RPP30 RPP38 RPRM RPS14 RPS15A RPS19 RPS23 RPS27L RPS29 RPS4Y1 RPS9 RPSA RPUSD2 RRP1 RRP15 RRP1B RSAD1 RSBN1 RSL1D1 RSRC1 RTCB RTN2 RTRAF RUFY3 RUNX1 RUVBL1 RUVBL2 RWDD1 RXRA RXYLT1 S100A13 S100A8 S1PR5 SACK1E SACM1L SACS SAMD14 SAMM50 SAP130 SAV1 SCAMP5 SCARB1 SCARF1 SCCPDH SCGB1D2 SCML1 SCN3B SCNN1D SCP2 SCRN1 SCRN3 SCYL2 SDC1 SDHB SDHC SDS SEC22A SEC31B SECISBP2L SEH1L SEMA3A SEMA3G SEMA4D SEMA4F SEMA5A SEMA6D SERPINB13 SERPINB9 SERPINE1 SERPINE2 SETD1A SETD1B SETD6 SETDB1 SF3B5 SFPQ SFRP5 SGCB SGK1 SGK2 SH2B2 SH2B3 SH2D2A SH3BP5 SH3GL3 SH3PXD2A SHB SHLD2 SHOC2 SHQ1 SIAH1 SIGLEC7 SIPA1L3 SIRT1 SIRT4 SIRT5 SIRT6 SIVA1 SKIC8 SKP1 SLC11A1 SLC11A2 SLC12A5 SLC16A10 SLC16A3 SLC17A6 SLC19A2 SLC1A5 SLC20A1 SLC20A2 SLC22A3 SLC24A1 SLC25A1 SLC25A10 SLC25A11 SLC25A13 SLC25A14 SLC25A28 SLC25A32 SLC25A4 SLC25A6 SLC26A6 SLC27A6 SLC28A3 SLC29A1 SLC2A1 SLC2A11 SLC2A5 SLC2A6 SLC35B1 SLC35E2B SLC35F6 SLC37A4 SLC38A1 SLC38A10 SLC38A7 SLC39A6 SLC43A1 SLC43A3 SLC44A1 SLC46A3 SLC4A1AP SLC52A1 SLC67A1 SLC6A9 SLC7A1 SLC7A11 SLC7A5 SLC7A7 SLC8A1 SLC8A2 SLC9A2 SLC9A7 SLCO1A2 SLCO4C1 SLFN12 SLIRP SLIT2 SLTM SMAD2 SMARCC1 SMARCD1 SMARCD2 SMARCE1 SMC2 SMC4 SMG1 SMNDC1 SMS SMURF2 SMYD5 SNCB SNED1 SNIP1 SNRNP25 SNRPA SNRPD1 SNRPE SNRPG SNRPN SNTB2 SNW1 SNX16 SNX4 SNX6 SNX7 SOD1 SOS1 SOX10 SOX4 SP3 SPAG7 SPARCL1 SPATS2 SPC25 SPCS3 SPDEF SPEG SPG21 SPN SPON2 SPOP SPR SPRED2 SPRY2 SPRYD7 SPSB1 SPTLC2 SQSTM1 SRCAP SRGAP2 SRP14 SRPRB SRRM1 SRSF7 SS18L1 SSBP1 SSBP3 SSNA1 SSR2 SST SSX7 ST7 STAB1 STAMBP STAP1 STARD5 STAT1 STEAP4 STIP1 STK11 STK16 STK25 STMN1 STN1 STOM STOML2 STON1 STUB1 STX10 STX4 STX6 STX8 STXBP1 STXBP3 SUGP1 SUGP2 SULT1A2 SULT1E1 SULT4A1 SUMO1 SUPT16H SUPT20H SUPT7L SUPV3L1 SUSD6 SUV39H1 SUZ12 SVEP1 SYN1 SYNC SYNDIG1 SYNM SYPL1 SYT5 SZT2 TACC3 TAF1B TAF1D TAF4B TAF5 TAF5L TALDO1 TANC2 TARBP2 TARS1 TARS2 TATDN2 TAX1BP3 TBC1D15 TBC1D4 TBC1D5 TBC1D8 TBKBP1 TBL3 TBP TBX21 TBX3 TBX6 TCEA1 TCEA2 TCEAL2 TCERG1 TCF25 TCTA TDRD7 TECR TEKT2 TELO2 TENT4A TEP1 TERF2IP TESC TESK1 TET3 TEX14 TEX264 TFDP1 TFG TFPI TGM2 THAP11 THAP3 THAP7 THRAP3 TICAM1 TIMM10 TIMM13 TIMM8B TIMM9 TINF2 TIPIN TJP1 TK1 TKT TLE1 TLK1 TLR7 TM4SF1 TM9SF2 TMBIM6 TMCO1 TMED2 TMED3 TMEM109 TMEM11 TMEM121 TMEM14B TMEM151B TMEM184B TMEM214 TMEM230 TMEM242 TMEM259 TMEM267 TMEM35A TMEM39B TMEM43 TMEM50A TMEM59 TMEM80 TMEM97 TMPO TMX1 TNFAIP8 TNFRSF10B TNFRSF12A TNFRSF14 TNFRSF21 TNFSF10 TNFSF15 TNIP1 TNNC1 TNNI3 TNNI3K TNPO2 TOLLIP TOMM34 TOMM70 TOP2A TOP2B TOP6BL TOPBP1 TOPORS TOR1A TP73 TPI1 TPM1 TPP1 TPR TPRKB TPST2 TPX2 TRAPPC11 TRAPPC12 TRAPPC3 TREM2 TRIAP1 TRIB3 TRIM13 TRIM2 TRIM28 TRIM45 TRIM46 TRMT1 TRMT112 TRMT13 TRMT61B TROAP TRPC4 TSC2 TSEN2 TSEN34 TSGA10 TSNAX TSPAN2 TSPAN3 TSPAN4 TSPOAP1 TSPYL1 TSPYL5 TSR1 TTC22 TTC4 TTK TTLL1 TUBA1A TUBB TUBB4A TUBB4B TUBB6 TUFM TULP3 TUSC2 TUT7 TWF2 TXLNA TXNL4A TXNRD1 TYK2 TYMS TYROBP U2AF2 UAP1 UBAC1 UBE2A UBE2B UBE2C UBE2D4 UBE2G2 UBE2M UBE2Q1 UBE2S UBE2Z UBE3A UBE3C UBP1 UBR2 UBR7 UCK2 UCN UGGT2 UMPS UNC13B UNC5C UQCR10 UQCRB UQCRC1 USF2 USO1 USP1 USP11 USP13 USP22 USP27X USP3 USP33 USP49 VAPA VAPB VAT1 VBP1 VCAN VCL VCPIP1 VDAC1 VDAC2 VEGFD VEZF1 VGLL4 VIL1 VIM VPS28 VPS4A VPS51 VRK1 VRK2 VSIG4 VTI1B WASHC4 WBP11 WBP4 WDHD1 WDR1 WDR3 WDR43 WDR6 WDR70 WDR76 WFS1 WHR1 WHRN WIPF2 WLS WSB2 WTAP WWTR1 XPNPEP3 XPO1 XPO6 XPO7 XPOT XYLT2 YAF2 YARS1 YBX3 YIF1A YIPF1 YIPF3 YIPF4 YIPF5 YKT6 YRDC YTHDF2 ZBTB17 ZBTB18 ZBTB3 ZBTB33 ZBTB5 ZBTB7A ZC3H11A ZC3H3 ZC3H4 ZDHHC6 ZEB1 ZFHX2 ZFP36L2 ZFP69B ZFPL1 ZFYVE26 ZHX2 ZKSCAN1 ZKSCAN4 ZMIZ2 ZMYM4 ZNF112 ZNF165 ZNF175 ZNF184 ZNF202 ZNF211 ZNF219 ZNF225 ZNF232 ZNF234 ZNF273 ZNF331 ZNF334 ZNF34 ZNF343 ZNF35 ZNF354A ZNF365 ZNF385D ZNF391 ZNF395 ZNF423 ZNF451 ZNF500 ZNF506 ZNF550 ZNF552 ZNF571 ZNF609 ZNF614 ZNF638 ZNF669 ZNF75D ZNF79 ZNF821 ZNHIT1 ZNHIT3 ZW10 ZWINT ZXDC ZZEF1
